Source: Rummagene, which extracts columns of genes from supplementary tables. Genes are given as human symbols even where the study used another organism, and not in the table's order.

Genes (15): AJUBA ARNT CA9 CITED2 CREBBP CUL2 EGLN1 EGLN2 EGLN3 ELOB ELOC EP300 EPAS1 EPO HIF1A
Column: tcr-14-11-8055-supplementary.pdf-0-Unnamed_0

Genes (16): PSMD8 PSMD9 PSME1 PSME2 PSME3 PSME4 PSMF1 RBX1 RPS27A SEM1 UBA52 UBB UBC UBE2D1 UBE2D2 UBE2D3
Column: tcr-14-11-8055-supplementary.pdf-0-Gene

Genes (16): NUP155 NUP160 NUP188 NUP205 NUP210 NUP214 NUP35 NUP37 NUP43 NUP50 NUP54 NUP58 NUP62 NUP85 NUP88 NUP93
Column: tcr-14-11-8055-supplementary.pdf-0-Gene_1

Genes (16): IL12B IL12RB1 IL17A IL17F IL18 IL18R1 IL18RAP IL19 IL1B IL2 IL23A IL23R IL24 IL6 ITGA3 JAK2
Column: tcr-14-11-8055-supplementary.pdf-0-Gene_2

Paper: PMC12686168
